Paper: PMC12114768
Gene lists read by software from the paper's tables and supplementary files (Rummagene). Names were converted to human gene symbols, whatever the organism studied; row order is not kept.

Column: pharmaceuticals-18-00763.nxml-Table_1-Gene
Genes (5): CCL2, CXCL2, IL6, NR0B2, NR1H4
